Paper: PMC7735156
Source: Rummagene, which extracts columns of genes from supplementary tables. Genes are given as human symbols even where the study used another organism, and not in the table's order.

Column: DataSheet_1.docx-0-HGNC
Caption: injection, which continued to increase up to 120 h post single antibody injection ( **Supplementary Figure 1A**)  Click here for additional data file
Genes (209): PPP1R3C IGFBP6 UBE2L6 EPHA8 CHI3L2 CCBE1 C2CD4B TMEM150B CXCR6 PSMB9 KRT6A LAG3 SFTPA2 LTB SPINK1 MTURN ACAP1 DSC3 CXCR4 XAF1 CCL4L2 GBP4 BEX5 RAB31 F7 ADAM28 PPEF1 CLCN1 GZMB KRT17 UGT2B15 GBP5 ETV7 ARHGEF6 SRGN CCL5 INHBA CCND2 PARP15 NTN4 EDN3 CFB HCLS1 THRB PIGR MUCL3 POU4F1 CA13 CD52 PLA2G1B CACNA1D KYNU HAVCR2 CSF1 IFI6 SFTA2 IL32 CELF2 IRF1 ZNF880 FGFBP1 WIPF1 NXF3 BATF2 MT1E FIBIN MX1 IFIT3 QPCT RASSF5 ADGRL3 CIITA SUCNR1 SLC49A3 PABPC3 TIGIT ZNF429 LAPTM5 CXCL9 SLC43A3 XG PDZK1IP1 PROX1 SLA APOL1 COL1A2 DHRS9 HLA-DRB5 HYAL1 APCDD1 SCN4B UBD FGF18 PSD2 NNMT ITGA1 LDLRAD4 TMPRSS3 CORO1A APOBEC3G TRIM22 FNDC11 PTPRR HAPLN3 COL26A1 IFFO1 SAMD9 GNAI1 COL5A2 MYBPC1 MYO1F PRF1 GRIN2D CYTIP RAC2 SERPINA1 RCSD1 NKG7 LSP1 PTGS1 HLA-DRA AKR1B10 IFITM2 IFI27 LRATD1 ITGAL CYP4X1 IFI16 GNLY LIMD2 PTPRC SPRR3 CD3E ITGAM HLA-DRB1 LIPC GAD1 OTOGL TGFBI LRAT ARHGDIB ITGB2 CD74 CXCL13 ARHGAP30 KLK1 OAS2 NFASC CXCL10 PPP1R16B CRACDL IL16 CORO2B EDA2R IDO1 KCNH4 SLCO1B3 RAB3IL1 PHACTR3 PARP10 PLEKHS1 UNC93A THBS1 KRT20 C1S KLK6 TYMP SYT13 AZGP1 CX3CL1 CFI TNFSF11 COL9A2 BAIAP3 IL10RA CP COL12A1 SPOCK2 NPC1L1 GBP1 NEBL ASIC4 IFIT2 SLAMF6 LCP2 ICAM1 CD96 IL2RB RBPMS2 LCP1 PPP1R1A TNFRSF18 TCIM EEF1A2 RFTN1 SAMD9L WIPF3 CXCL2 TNFAIP2 PKD2L2 ANXA6 CD2 RBM20 C3 FGD5 MMP1 SPON2 ZAP70 PTPN7
